Paper: PMC12305149
Source: Rummagene, which extracts columns of genes from supplementary tables. Genes are given as human symbols even where the study used another organism, and not in the table's order.

Column: wjsc-17-7-107212.nxml-Table_2-Biological_therapies
Genes (5): ATF6 MAP3K11 NLRP3 RASSF5 ZNF121
